Paper: PMC7055741
Source: Rummagene, which extracts columns of genes from supplementary tables. Genes are given as human symbols even where the study used another organism, and not in the table's order.

Column: pgen.1008617.s008.xlsx-Table_S1-Unnamed_1
Caption: non-mitochondrial genes which were not included in the paper due to lack of relevance (**S1 Table**)  Genetic screen data using PA14 standard slow killing assay with RNAi clones targeting non-mitochondrial genes that have mitochondrial GO terms.S1 Table is uploaded as a separate Excel file.(XLSX)  Click here for additional data file
Genes (153): YKT6, PTPMT1, ATP6V1E1, PRKN, TAT, TH, PMPCB, FEN1, ACBD3, PRKCD, FDX2, MPC2, GTPBP10, ARL2, HAAO, PAM16, SGK1, CYB5A, ERAL1, MAPK1, PPP2R1A, NDUFAF3, SLC35B3, MCCC1, CISD1, PINX1, BCAT2, HCFC1, PGAM5, PUS1, MTFP1, POR, GABBR1, UQCRC1, DDX23, ATP6V1A, SLC1A3, REXO2, SPTLC2, PSMC2, FITM2, FASN, SLC8A3, PRKACA, DNAJC19, MLXIP, CASP2, STXBP1, QRSL1, MAPK8IP1, KRAS, OGT, QTRT2, PLPBP, CLTC, FIS1, PI4KB, EMC2, GNL3L, QTRT1, GLS2, LYPLA1, CDK1, MAPK10, DNM1L, MRPL1, D2HGDH, RNF185, STOML2, GLUL, USP30, PLA2G15, ADAM12, APEX1, CASQ1, PRKCE, VARS1, PRELID3B, SLC25A1, TIMM17B, ALKBH1, PPP3CA, DUS2, MMAA, TST, DNAJA3, SFXN1, CLPX, ISCA2, AP2M1, CDK7, IMMP1L, TUSC3, SLC25A11, DHRS4, PICK1, DIAPH2, ECHS1, SLC25A46, SIRT1, PSMC4, GOLPH3, DEGS1, TIMCC, TMLHE, ACOT13, PRKCA, RAB32, VWA8, VPS25, SLC8A1, TYMS, ACSL5, NUDT9, CYB5B, COQ8A, PRELID1, CHMP2B, RPS6KB1, GLOD4, SLC25A10, DCPS, TCF25, PIN4, PHYH, MPDU1, MAP2K1, PPIF, PRODH, HSP90AB1, MTG2, PSMA6, ISCA1, SLC25A26, NOP14, CERT1, HDHD3, MRM1, MMADHC, IMPA1, GFM1, ABCB7, SRP19, SREK1, GNPAT, TIMM22, MCCC2, GPD1, MECR, EYA2, ABCE1, GOT2, TRMT5

Column: pgen.1008617.s008.xlsx-Table_S1-Unnamed_2
Genes (150): AP2M1, PRKCA, PSMC4, EYA2, TAFAZZIN, MTG2, HSP90AB1, TCF25, SLC25A10, GTPBP10, MAPK1, TYMS, ALKBH1, PRELID3B, DNM1L, RAD51, PLA2G15, GLOD4, GNPAT, YKT6, PI4KB, UQCRC1, GPD1, DEGS1, ISCA1, QARS1, ACBD3, CISD1, HDHD3, SLC8A3, CYB5A, RNF185, LYPLA1, PRELID1, DDX23, NUDT9, MMADHC, OGT, CYB5B, HAAO, SGK1, PPIF, SLC35B3, PRKCE, CASP2, MAP2K1, PPP3CA, SLC25A25, ERAL1, SLC25A1, USP30, COQ8A, DHRS4, PINX1, DNAJC19, NDUFAF6, ARL2, SLC1A3, PMPCB, NDUFAF3, MECR, CDK1, ECHS1, SPTLC2, IMMP1L, TH, PRKACA, NDUFAF5, PHYH, SFXN1, ATP6V1A, PTPMT1, SRP19, PSMC2, MPDU1, PRODH, CLPX, ADAM12, ISCA2, FIS1, BCAT2, MLXIP, SREK1, STXBP1, NOP14, DIAPH2, ABCB7, ABCE1, MRM1, FEN1, PUS1, DUS2, TAT, FITM2, PSMA6, ACOT13, SLC25A45, MAPK8IP1, POR, PPP2R1A, QTRT1, PSEN1, DNAJA3, PIN4, DCPS, MTFP1, GFM1, D2HGDH, VPS25, TST, MCCC2, FDX2, CASQ1, ATP6V1E1, KRAS, RPS6KB1, PICK1, SIRT1, PGAM5, GLUL, MAPK10, HCFC1, TIMM17B, GNL3L, SLC8A1, TIMCC, MMAA, STK11, PRKN, VWA8, CDK7, APEX1, TMLHE, TUSC3, IMPA1, MPC1, RAB11A, GLS2, GOT2, ACSL5, CHMP2B, CERT1, QTRT2, FASN, GOLPH3, MYG1, TRMT5, CLTC, PRKCD, PAM16
